Paper: PMC4679489
Source: Rummagene, which extracts columns of genes from supplementary tables. Genes are given as human symbols even where the study used another organism, and not in the table's order.

Column: v1.xml-Table_1-Type_of_TLR
Genes (6): TLR3, TLR4, TLR5, TLR7, TLR8, TLR9
